Paper: PMC2760667
Source: Rummagene, which extracts columns of genes from supplementary tables. Genes are given as human symbols even where the study used another organism, and not in the table's order.

Column: v1.xml-Table_3-Gene
Genes (7): AURKA, DYNLRB2, HSPE1, PIM1, RCBTB2, TACC3, TPX2
